Paper: PMC3141377
Gene lists read by software from the paper's tables and supplementary files (Rummagene). Names were converted to human gene symbols, whatever the organism studied; row order is not kept.

Column: 1755-8794-4-48.nxml--Gene
Caption: for gastric cancer (keywords: immunohistochemistry, gastric cancer, and overexpressed and or loss of expression). **5**  Gastric cancer genes in the literature that were differentially expressed between 20 cancer and 6 normal samples at feature selection P < 0.05 according to microarray data generated using each tissue processing methodLCM2ANXA7BADHLA-BHLA-EHLA-GPRSS8PTENSDHBSH3GLB1TFF1
Genes (35): NABP2, SBNO2, EXOSC4, ACTN1, CD14, PPIL2, NUP62, BOP1, CA12, THEM6, NCAPH2, BYSL, COL1A1, LPL, ANGPT2, COL1A2, SPARC, CXCL8, G6PC3, LY6E, GPX1, CCDC85B, MFGE8, UBE2S, PPP1R15A, MCAM, NME1, MIF, APOE, MRPL4, CCN1, GNL3L, PDLIM7, COL6A2, GNAI2

Column: 1755-8794-4-48.nxml--Gene_1
Genes (32): UBE2G2, NGLY1, ISG20L2, FKBP1A, UBE2C, SRM, COL5A2, IMP4, MRTO4, GRINA, HDGF, FSTL1, EIF4A1, SUGP2, STC1, TRIM28, KPNA6, MRPL12, LOXL2, PNO1, MRPL58, CENPI, ACTN1, COLGALT1, RHOB, BIRC5, PPM1G, CEP76, CTPS1, COA1, CNOT3, IFI30

Column: 1755-8794-4-48.nxml--Overexpressed_genes_in_cancer
Genes (16): HK2, CDC25B, MCM3, CDC20, APOE, SPARC, ICAM1, GRB2, INHBA, EGR1, E2F1, CCNE1, CXCR4, PTMA, AURKA, LOXL2

Column: 1755-8794-4-48.nxml--Underexpressed_genes_in_cancer
Genes (5): MET, TNS4, RHOA, EGFR, HGF

Column: 1755-8794-4-48.nxml--Unnamed_2
Genes (9): RIOX2, PHB1, ANXA2, AKT1, HIF1A, CALR, ESM1, EEF2, CCNB1

Column: 1755-8794-4-48.nxml--Unnamed_3
Genes (13): CDH1, CTNNA1, GSN, KCNE2, SMAD4, MUC6, CASP7, RARB, KLF4, IQGAP2, ANXA10, CASP6, HLA-F

Column: 1755-8794-4-48.nxml--Unnamed_4
Genes (10): SDHB, ANXA7, HLA-E, HLA-G, PTEN, HLA-B, PRSS8, SH3GLB1, BAD, TFF1
